Paper: PMC7039304
Gene lists read by software from the paper's tables and supplementary files (Rummagene). Names were converted to human gene symbols, whatever the organism studied; row order is not kept.

Column: v1.xml-Table_1-Gene_or_Protein_Symbol
Genes (38): ABCG2, ACAT2, ACE, ALB, APOA1, C3, C5AR1, C6, CASP6, CAT, CBLN1, CBR1, CCR7, CFH, COL11A1, COL11A2, CRP, F2, FGA, FGG, FKBP10, FOXG1, FTH1, HABP2, HAP1, HBA1, HLA-A, IL2RG, LHB, MBL2, PRDX5, PTGDS, PTK2, RBP1, SERPING1, SOD2, TF, TRAF2
